Source: Rummagene, which extracts columns of genes from supplementary tables. Genes are given as human symbols even where the study used another organism, and not in the table's order.

Genes (23): ATP6V0A1, ATP6V0A2, ATP6V0A4, ATP6V0B, ATP6V0C, ATP6V0D1, ATP6V0D2, ATP6V0E1, ATP6V0E2, ATP6V1A, ATP6V1B1, ATP6V1B2, ATP6V1C1, ATP6V1C2, ATP6V1D, ATP6V1E1, ATP6V1E2, ATP6V1F, ATP6V1G1, ATP6V1G2, ATP6V1G3, ATP6V1H, TCIRG1
Column: oncotarget-06-43508.nxml--V-ATPase_subunit
Caption: Jurkat, CEM, and HL60 cells and some subunits were increased in K562 cells (Table **1**)  mRNA expression of V-ATPase subunits of the V1 domain (A-H) and the V0 domain (a, c, c’’, d, e) is shown in human leukemic cell lines related to non-tumor primary human PBMCsATP6V1AATP6V1B1ATP6V1B2ATP6V1C1ATP6V1C2ATP6V1DATP6V1E1ATP6V1E2ATP6V1FATP6V1G1ATP6V1G2ATP6V1G3ATP6V1HATP6V0A1ATP6V0A2ATP6V0A3ATP6V0A4ATP6V0BATP6V0CATP6V0D1ATP6V0D2ATP6V0E1ATP6V0E2

Paper: PMC4791247
